Source: Rummagene, which extracts columns of genes from supplementary tables. Genes are given as human symbols even where the study used another organism, and not in the table's order.

Genes (137): CST6, QPCT, CLDN10, TACSTD2, GALE, ADORA1, HLA-DQB2, ZCCHC12, NPC2, CLDN16, KRT80, LRP4, PCSK1N, ICAM4, C19orf33, SPP1, DCSTAMP, DUSP6, LYZ, RYR1, PDE4C, CHIT1, LGALS3, KLHDC8A, SLC27A6, PDZK1IP1, LRRK2, LAD1, AGR2, SFN, B3GNT3, DIRAS3, PLPP2, SLC34A2, DUSP5, CHI3L1, GDF15, MMP9, MMP7, TMT1B, THRSP, ENTPD1, MRC2, GABBR2, ARHGAP36, TESC, CAMK2N1, TUSC3, RMI2, CCND1, LPAR5, MDK, SEZ6L2, PRR15, FRMD3, FOXQ1, TMEM163, CCL18, CKS2, CLDN1, NGEF, IGSF1, EVA1A, PROS1, CLDN9, CXCL17, TMPRSS6, ERFE, ALOX15B, KLK10, DUSP4, SERPINA1, TREM1, ACP5, NECTIN4, NMU, NELL2, TNFRSF12A, CTSH, FN1, TUBB3, STRA6, DTX4, MET, FOSB, SDC4, CYSLTR2, PIGY, RXRG, TMPRSS4, SLIT1, SLPI, NRCAM, COXFA4L3, TREM2, SYT12, S100A6, S100A1, CITED1, APOC1, ANXA1, ETV4, FAXC, LAMB3, SYTL5, CDH3, SCEL, IGFL2, GLT1D1, GABRB2, SCG5, KCNN4, LCN2, PTCHD4, TGFA, KRT19, PLCD3, CTSS, SLC22A31, CD55, TIAM1, PDLIM4, PPP1R1B, KLK11, SFTPB, CTXN1, DPP4, CRABP2, HMGA2, KLK7, GOLT1A, LIPH, ALDH3B1, GJB3, CYP2S1, CDH2, ASPNAT
Column: JCLA-36-e24421-s001.docx-0-Name
Caption: samples were screened with adj.p < 0.05 and logFC ≥ 2 (Supporting Information Table **S1**)  Table S1  Click here for additional data file

Paper: PMC9279989
